Gene lists read by software from the paper's tables and supplementary files (Rummagene). Names were converted to human gene symbols, whatever the organism studied; row order is not kept.

Genes (154): DACH2, TIMM8A, MT1B, SIRPB1, TAF9B, LRIG3, ALKBH4, LRRN4CL, NAGS, TNFAIP6, ERCC6L, MCCC1, SERPINE1, PTPRQ, CPM, CCNB2, SLC16A7, GLT8D2, MBP, PPP1R14A, HSPB6, ASTL, ELMO3, MYH15, SCN9A, GPR183, RPL36, TAGLN3, CGB5, HASPIN, DPF1, HCFC1R1, SNCG, GRWD1, TNFSF10, FAM162B, CEP70, SYT12, APOO, STIL, THBD, CSDC2, VEPH1, TTK, DDX24, ZNF749, FLNC, COL17A1, ORC1, IFIH1, ADH1C, CISH, PLK1, CHRDL1, FDXR, CDA, ASPA, WNT3, SYNPO2, SYTL2, DACT3, PNPLA5, CD200, DDO, BCOR, PLK4, KCNN4, ALPL, CTSC, PIMREG, MKI67, TRMT10C, TRAF3IP2, LRRC15, PRIM1, IL12A, HBD, APLN, CDCA3, IQGAP3, CGB8, ADAMTS4, PHF23, LMOD1, CENPE, NEFH, VAMP8, ADPRHL1, ZNF597, MAK16, BEX1, MPP1, CYB5D1, TAF1D, PRDM1, LYPD3, NOL12, MCM7, NECTIN4, MILR1, SNRNP25, DUSP8, WNT10B, SMS, WNK4, SMC4, PSCA, SECTM1, CGB3, DDB2, FABP4, LDOC1, HOGA1, P2RX6, NPW, MAP3K4, KRT19, TAGLN, SCHIP1, PTGDR2, RIDA, RAD9B, ARMCX4, FOXS1, CGB7, SH3TC1, TMSB15A, FAM131A, LUZP1, MTFP1, RUVBL2, GCHFR, AK6, GXYLT2, PLAUR, MCM2, ARHGAP11A, ZNF331, WNT4, LIF, RAD51AP1, LXN, TSLIG3B, ACSL5, FANCG, BCL3, DUSP5, PARD6A, AMOTL2, CDK3, FAM111B, NHP2, HOXB8, OLR1
Column: ao5c02459_si_002.xlsx-Table_S3-Unnamed_7

Genes (16): CACNG6, HARBI1, HEXA, CCDC87, RETREG3, KHNYN, CADM4, HAL, LUM, ZNF667, CCDC170, MLF1, GUCA1B, ZNF837, LIPT1, ATP6V1C1
Column: ao5c02459_si_002.xlsx-Table_S3-Unnamed_8

Genes (30): WDR43, AMOTL2, CAV1, MZT1, CABLES1, GRWD1, CBFB, DUSP4, EMB, NIPAL1, SCD, STARD4, SHMT1, BCAT1, FLNC, KIF4A, DDX21, FJX1, PDE12, KRT19, SLC16A7, PCGF5, RUNX1, DDAH1, DEPDC1, RRP1B, INSIG1, EPHA2, TIMP3, ALDH18A1
Column: ao5c02459_si_002.xlsx-Table_S3-Unnamed_9

Genes (12): GRWD1, LYAR, SLC16A7, LIN28B, KRT19, COL12A1, RBBP9, KLHL15, ATP6AP2, FLNC, AMOTL2, MYBBP1A
Column: ao5c02459_si_002.xlsx-Table_S3-Unnamed_11

Genes (5): KRT19, SLC16A7, AMOTL2, FLNC, GRWD1
Column: ao5c02459_si_002.xlsx-Table_S3-Unnamed_13

Paper: PMC12019518 (part 3 of 3)
